Paper: PMC11192199
Source: Rummagene, which extracts columns of genes from supplementary tables. Genes are given as human symbols even where the study used another organism, and not in the table's order.

Column: jhc-11-1143.nxml-Table_1-Biomarker_Gene
Genes (13): AURKA, BAIAP2L2, CCDC50, CKS2, DLC1, FARSB, NSD2, PRMT3, RDH16, RPS24, STAP1, TET1, UBA7

Column: jhc-11-1143.nxml-Table_2-Gene_Site
Genes (18): CCND1, CDH13, CDH5, CDKL2, CSF1R, CTCFL, GLDC, HDAC11, KCNQ1, KLRK1, MUC13, PZP, RAB42, RNF135, SEPTIN9, SPART, TMEM106A, WASF2

Column: jhc-11-1143.nxml-Table_2-Methylated_Target_Genes
Genes (12): ADRA1A, APC, ATM, JPH3, PCDH17, PIGC, RECK, SFRP2, STEAP4, USP44, VIPR1, ZCCHC13
